Paper: PMC3658227
Source: Rummagene, which extracts columns of genes from supplementary tables. Genes are given as human symbols even where the study used another organism, and not in the table's order.

Column: imcrj-3-081.nxml--Antibody
Caption: results of immunohistochemical analysis of the epithelium lining of the cyst are summarized in **Table 1**  Immunophenotype of the retroperitoneal cyst in the present studyEMACK AE1/AE3CK7CK8CK18CK20CD31CD34CA125CalretininPodoplanin (D2–40)ERPGRCD10BCL2
Genes (8): BCL2, CD34, KRT7, KRT8, MME, MUC16, PECAM1, PGR
